Paper: PMC9241446 (part 21 of 50)
Source: Rummagene, which extracts columns of genes from supplementary tables. Genes are given as human symbols even where the study used another organism, and not in the table's order.

Column: DataSheet_1.xlsx-Supplementary_file_1-Unnamed_47
Caption: R-packages limma (28) and clusterProfiler (29) respectively. The gene set libraries for GSEA ( **Supplementary File 1**)  Gene set library for GSEA  Click here for additional data file
Genes (990): STS, MYO19, PROC, HPSE, FZD2, SLC30A10, PTK6, SNW1, AIMP1, BOK, GHR, MVD, RTKN2, CCL16, HLA-DPB1, GRIA3, SPRR2A, DRG1, GGT5, NR1D1, RIPK1, STMN2, GRPEL2, MT-ND3, GDF2, POM121, NXF3, LRPAP1, EDF1, FDFT1, ST14, ENPP2, PSMA4, KAT5, TBX1, BRINP1, THADA, BACE2, MICALL2, FNIP1, TGFB1I1, CLIC1, SYNPO, TMEM64, PEMT, ACLY, FEM1A, PADI4, BAZ1B, PRKCQ, HDAC5, ZNF267, NCKAP1L, NFKB1, PTPRC, BACE1, CDC42EP3, CCL4, IZUMO1R, JAK2, IGF2, PSME2, HTRA2, ATF5, SEC13, CEBPG, BLM, TBC1D7, DUSP22, AAAS, BTD, FKBP1A, DAG1, SRC, LIF, NFKBIA, VAMP3, GRAP2, SCN9A, CEP63, HES3, PNLIP, CD5L, RPS21, GBA2, PRDX6, BCAN, ADH1A, OR2A4, TAS2R5, CELA3B, VAMP8, ALDH2, IL17RA, ZCCHC18, ATP4B, WNT3A, NLRP3, CDH15, NUP88, BIRC5, FERMT2, EDNRB, MRPS16, UHRF2, GCC2, CLIP3, MIOX, RPL41, CACNG3, PLA2G4F, ZNF268, RAB40AL, ADIPOQ, RPL27A, MAP3K11, RAB12, CDK7, SULT2A1, CD276, F2R, ATF6, CAMSAP1, KLF11, WASHC1, E2F8, JPH3, ENO1, SPAAR, DVL1, AKT2, LSM3, GHRL, PDK3, ALOX15B, VCP, DDIT4, PIPOX, LDHAL6B, PROCR, ARPP19, DAZ3, SQLE, GREM1, BRIP1, SOD1, PSMB8, NSF, UGT2A2, ZNF385A, MPV17, PDGFD, MTERF3, SCP2, LGALS3, B3GALT6, FZD1, NUP153, GADD45A, ISG20, TCF7, CDKN2B, POPDC1, ACSM1, UBA52, CD8B, PDE9A, RANBP3, APOD, GNB3, KLRG1, DNAI2, INO80, IFIT5, GSTP1, HADH, WWC1, KCTD13, CCL4L1, IFIT1, WWTR1, ATP6AP1, BMP10, TRIM32, MC1R, EVL, TOMM70, PSMA3, PKN1, HEXA, ARNT, PRKG1, BEX4, PLA1A, TMED9, RPL18, EIF6, KCND2, MED24, ZNF304, JAG1, CYRIB, ASPHD2, PLEKHJ1, DDX20, FAAH, FGFR1, PLK3, PAXX, DPY30, ANGPTL3, HDAC2, VASP, BCL2L1, SLC18A1, BTRC, CR1, NUB1, FGF2, FZD8, GPI, SMAD3, KIT, TMEM132D, EZH2, COX7A2L, CCND2, ZNF264, IL33, EPHX2, MYBBP1A, PRKCH, RIPK2, MYO1C, YWHAH, AHI1, GRB2, MRPS6, FLCN, PTK2, SMTN, SRPRA, MRPS24, RHOA, EEF2, PRKCG, HHLA2, COL3A1, SELP, GRAMD4, INPP5J, EYA1, NOP53, SRGAP2, HLA-E, SMAD7, CASP1, A4GNT, SCN1A, NTRK2, ZNF451, ST3GAL3, UHRF1, TPX2, SNCA, ADPRHL1, UBASH3B, RAB17, ATP6V1G1, TRPM4, CERS2, PSME1, FCHSD2, IL13, ELL2, USF3, BEST2, ABCA2, CYBA, MGST2, H2BC17, METTL2B, PRKAR2A, AVPR1B, GOLPH3, PSMA7, OCLN, IL1B, TAB2, EAF2, RWDD3, LTK, PAG1, PAQR3, MAP2K3, ARL6IP1, FNIP2, LTF, DLK1, IPO5, GOLGA2, SOX4, CTU2, TNFRSF10A, CYP2C19, TMEM97, SLC30A8, TGIF2, RAB5A, CASQ2, MDM2, MAP3K14, FSCN1, PIK3R1, FOXJ1, TUBG1, CREB3L3, C2, ICAM1, ANO6, IPO8, PACRG, CD226, SMN1, CLASP2, MAVS, MPHOSPH10, ACOT13, PDGFA, FGA, VWC2, CACNG4, MLXIPL, EMD, PCNT, IL10, NCKAP1, ABCA4, HAVCR2, TERF2, RAB8B, TAF10, GPC3, RPA2, CSTB, DRD2, MGAT5, TPSAB1, ANKRD1, SPP1, ABCC12, RPL19, NR2F6, SYNJ2BP, SNF8, SYT14, RAB11A, PICALM, ALOXE3, UQCR11, ICAM3, RAB11FIP3, PSMD2, DNMBP, PIP4K2B, IGFBP3, SLC2A1, NLRP1, HNF4A, MMS19, NUCKS1, UBE2L3, AGA, DGKQ, GPM6B, CNOT6L, CLASP1, INHBA, XIAP, XRCC3, PSMA1, EIF4G1, GALR2, PRKAG2, CHORDC1, NSG1, DOP1A, SPRR1A, EIF2B5, SYT1, SMAD4, SRP19, PHB1, C2CD2L, JUN, LPAR1, POLR2C, B4GALT7, ERLIN1, SLC41A1, CEP295, INPP5F, DDOST, SPHK2, STAT1, LDLR, PUM2, TRAPPC4, LETM2, TDRD12, GADD45G, PLK1, COX6B1, PTGS1, AKT1, FCN2, PIP5K1C, RXRA, BARD1, CDKN1C, ZNF16, SLC43A2, SDK2, COX17, MRPS9, SDC2, TCN1, FZD7, FIS1, ATP13A1, SLC26A11, FKBP9, PDIA6, SDCBP, AKAP13, TRAPPC9, ABL1, RABGAP1L, EZR, SNRPD1, XRCC5, SIRPA, FADS1, DOCK5, PSMA2, OR8B12, HABP4, GPRC6A, GABRA3, TRAF1, RXYLT1, AKT3, LYL1, PDCL, SLC38A9, SORBS3, EXOSC1, CDC6, GPR183, JUNB, EIF4E, SERPINB3, GATA2, AR, PLA2G10, SALL1, CAMKV, LAMA5, XBP1, POLR2H, PARD6B, HTT, TPM1, GTF2H1, XRCC1, RPS3, FKBP1B, CCR2, SLF2, C3, PGF, SLC30A5, PLA2G6, CKAP2, PIAS4, RPS19, ISOC1, GGCT, PPP1R17, EFEMP1, PKD2, IL12B, CCL25, CLPS, KCNJ6, GRB7, RPS4Y1, SOCS2, TSG101, ATP1A2, PRKCZ, RNF125, CFP, CDH11, AOX1, CCL19, LATS1, ARL2, FDXR, TSPAN13, SLIT1, CDKN2D, STAM, LRRC46, GNG3, CFH, EGR2, SKP2, DCAF13, CDKN2A, HSF4, UBC, NUP37, ZBTB1, PSEN1, ARK2C, ATP6V0D2, NSMCE3, MAGEE1, COL2A1, CACNB3, PARP16, NET1, PPARGC1A, MEF2C, MLYCD, PSME4, EAF1, STAT3, TXK, GRID2, SGK1, FANK1, ADCYAP1, PNMT, TNFSF11, MBD1, PLN, NUP188, SETD3, ARHGAP40, WNT1, CARTPT, SERPINB9, MT-CO3, RPS26, SYT2, NR6A1, MYD88, STARD3NL, GATA6, NTF4, OR4E2, THUMPD2, PRKD1, SLC9A1, TWNK, MYC, RPL13A, UCK2, TRHDE, CYP2R1, LRRC4B, SLC12A9, PDGFB, MAP2K4, BIRC2, HSPD1, MAP2K2, MCM3AP, CHRD, TNFRSF10B, ASPN, NHERF1, CDC7, BAZ2B, CARD16, DHX38, SERPINH1, PSMD1, ATP6V0C, BEX3, B3GALT5, FZD6, GTF2A1L, CCR7, HACD4, CHODL, CACNB2, SIAH1, DCN, GLMN, FKBP14, GSTK1, PHKA1, CREB1, SACK1D, THOC6, IL22RA2, SLC2A4, H2BC5, PFKFB4, KIF18B, EIF4EBP1, HGF, COL4A3, ECT2, CAMK2D, PPARD, FAM111A, PMPCA, BIRC6, RAB10, CD302, H3C15, GADD45B, SPRR2D, ACKR3, KIF18A, VPS37C, SALL4, RAB33B, EPHB4, FGF10, NTMT1, PRKCA, PKD1, XRCC2, CYP46A1, DROSHA, SLC8A1, AFAP1L2, NLRP10, ZSWIM5, PDK1, COX11, CTU1, GBP5, SCN3B, PFKFB2, NPM1, SLC5A7, NEDD4L, MTERF4, HTR7, STX6, SNX25, FZD9, COPZ2, PLCB2, CCL20, PCLAF, FOS, FGF16, GDNF, SCX, LGMN, TP63, STAT5A, TANK, CSNK1E, BRSK2, GP1BB, OPN1MW2, HSPA14, SLN, NLRP4, SLC17A6, CCL5, FOSB, CDH1, AK1, FLT3LG, DRD3, NODAL, WNK1, SLC6A12, SAA2, GCGR, IARS2, IL23R, S100A12, CEBPA, SMPD1, MCOLN1, HYAL1, INSR, ABCA1, STOX1, ZC3H12A, MAP2K1, F5, CIT, NEK2, SMARCAD1, TMEM67, PLCG1, SORL1, IL12RB1, CRYAA, LSM8, CD40LG, MAPK3, OR2A12, DSTYK, PACS2, PLCE1, CASP3, RAB3B, CLSTN2, ACSM6, IPO4, MYLK, SASH1, ABTB2, LCMT1, SLC5A11, RAE1, EXOSC3, ZAP70, PSMD9, CREB3L2, AIF1, UTP14C, CXCR2, CIITA, CDC42, FN3K, GZMA, GLRB, PLAUR, LGALS9, CD52, ANK2, CYP2E1, NKX2-5, MBD4, NUDT14, PCK2, ADCYAP1R1, HMGB2, MUC6, TXNL4A, FAF2, PSMA5, VPS41, GDF7, RUNDC1, GJA1, PTK7, RPL6, MT2A, FRMD5, TRPC7, SLC22A1, TFIP11, FGF8, CEL, DLG1, NUP62, AMELX, UBE2J1, CDS2, RAB3D, VAMP7, TPK1, PRKAR1B, SURF4, VARS1, CFAP61, DGKI, EIF5B, PLSCR1, SPRR2B, NFAM1, FABP6, GRIN2A, ADCY6, FURIN, DUSP1, ACAA2, PARP14, IQGAP1, CREB3, CNN3, OPRK1, HEXB, HDAC3, FOXE3, GSTM3, CFTR, OPLAH, NDUFV3, TUBB, NPPB, RIMS1, CCNY, YES1, DUSP28, SCN1B, RPL10L, H2BC21, BCAT1, DAPL1, COX7A1, PGM1, ELMOD2, CD19, CDC42SE2, BPI, IGF1, STAT5B, TFDP1, ADAM10, ALKBH5, FGFR2, PELI1, SPEF2, SMC5, NCEH1, CSNK2A1, MAP3K10, INPP4A, SPRY2, HERC3, PRKCD, WNT10A, PSMA6, DZIP1L, BIN1, ELANE, A2ML1, CFD, SMAD2, ST18, PRIMPOL, FGFR3, CYP2J2, CD34, PSMD4, PGM3, LYPD8, CHMP1B, NDUFA6, FAF1, BCAS3, PLA2G4D, NR0B2, CYP1B1, GRIN2B, BLOC1S6, ATP6AP2, DUSP2, MED27, PTPN22, CTSL, BCL10, XCL2, CTAGE6, ZNF622, RFC1, ARRB2, CHEK2, TBC1D15, POP5, TFRC, LCE2B, CDH13, BRD7, PRDX2, DACT1, ST3GAL4, BRCC3, JAK1, APOB, SMAD5, PRELID3A, DGKZ, DDAH1, SLC19A2, UNC119B, CDK5RAP3, KAT8, ZFP36L1, DEFB126, RNF144A, ITGB1, DAPK1, TNF, AKR1C3, FASLG, SLC6A11, IKBKE, PPP3R1, ADAM17, PPP1R9B, MCHR1, NIPBL, IL12A, IL4I1, TRAF6, MARCKSL1, MAP3K19, PHPT1, PKIA, TEK, EBI3, MYBL2, XAF1, FOXN4, HMBOX1, DOC2A, DAPP1, TP53INP1, CDC42EP2, ALDH1A2, TBL2, CBFA2T2, DTL, ITGB3, SYNCRIP, ERCC3, RMI1, HSPG2, DYNC2LI1, SF3B1, NDUFC1, PROM2, TMEM59, SET, GYPA, CASR, APOE, CRMP1, HIF1A, EHD1, THBS2, MAP2K7, OGT, NR2F2, RILP, PRKCE, IKBKG, RNF144B, EGLN3, KRCC1, ASAP1, CEBPE, NCDN, DMPK, MAP9, NEU2, CORO1C, BEX1, HOXA7, STX3, MAP2K6, PARD3, PDCD6IP, ALCAM, HCFC1, SPEF1, PROX1, FABP12, CPAP, MTA1, TXNDC17, ADSS1, TAF9, CREBBP, RPS29, CSF1R, POLR2L, ESR2, PABPN1, AGGF1, SDK1, TBL3, TSPAN2, LDLRAP1

Column: DataSheet_1.xlsx-Supplementary_file_1-Unnamed_48
Caption: R-packages limma (28) and clusterProfiler (29) respectively. The gene set libraries for GSEA ( **Supplementary File 1**)  Gene set library for GSEA  Click here for additional data file
Genes (960): SLC6A19, NDUFV2, PTGS1, ABCB11, GBF1, PXN, OR10J1, SNX6, VPS37A, DUOXA2, FNTB, LIF, DKK3, EZR, CSTA, NHERF1, UBB, FGF20, FZD2, BCAN, LY6G6C, TBC1D7, GHRHR, BMP8B, OCLN, CSNK2A3, PCK1, BIRC2, HCK, ARRDC1, ABCA3, GNLY, YTHDF2, MAP3K20, SP140L, SLC6A20, GRIA3, AVPR1A, TRIO, NR0B2, ZNF23, COMMD1, CREB1, CDC40, PLPP3, UCK1, LHX1, NMT2, HELQ, KIFAP3, CYP11A1, LCMT2, GRM5, TTC19, JUND, WDR45, SPRR2B, HCFC1, NR1D1, PPP1R9A, CFTR, PSMA3, ITGAM, IL12RB2, LEFTY1, APOA5, KLHL11, PPT1, LIPA, UNC119, SCN11A, WNK2, SQLE, FGA, IL20RB, TMEM97, SMAD6, EIF2B4, RAB11FIP3, XIAP, GRK3, SF3B1, IER3, DAPK1, RPS28, ATP5ME, M6PR, EIF2B5, CYB5R3, GATA2, HVCN1, SOX9, CYP27B1, PYM1, TBL1X, TNS1, CD274, PROK1, GABRB3, AP2B1, FANCA, PRPF8, NIPBL, HOXB8, SLC7A3, STK11, GLYAT, SYS1, ARNT, NR1H4, GLRA3, PNPLA3, NDUFAF7, PLK1, BST2, TAF9B, RPAIN, FZD4, E2F7, CDC14B, PDGFB, JUN, FZD1, MYH7B, BTRC, COX6B2, PCBP2, BLK, RARG, DYRK1A, AKT2, CARD8, CCL4, MAP3K9, TERT, PADI2, JAK1, HEXB, SERPINB6, ABCD3, RHEB, ATP13A2, NPLOC4, RPS21, BMP15, CDH17, PRKCB, PLK3, NOS2, COG7, MET, PLCB3, RAB3D, PRELID3B, CRP, ACER2, PIM1, METTL2A, BOK, PARD3, NUP88, VPS37C, CHST7, MED24, FGF8, IL18, FGFR1, ERCC2, RAD23B, RELN, RHOB, ADIPOQ, KCNJ5, SH3BP1, CISH, STAT1, ELFN1, TPI1, SELE, SNCA, MYC, POLR1C, BRINP3, TLR4, HNRNPA2B1, JPH4, EAF2, GSDMA, LATS1, ATP6V1E2, SSH3, NDUFA5, ARHGAP8, GUCY1B1, PRKCE, ATP8B4, PDE1B, LDB1, LYN, PTK2B, MAP3K11, UBE2E1, LYPD3, SMPD1, CDKN1A, SLIT2, PSME1, GK5, MAN2A1, TGFB1I1, PDK3, ST3GAL4, ZNF268, RPS27A, ATXN1, ESR1, PGA5, ZNF16, NLRP10, CEP192, OR2Z1, DMBX1, ATF4, ZC3H10, GATA4, SYNCRIP, USP46, STMN2, CHST3, CALML3, NOP53, TMEM100, H2BC17, PDPK1, DAG1, CDC42EP3, MIA2, NFE2, CREB5, PAN3, ACAD11, TPR, PGM1, HCRTR2, PIN1, KCNMA1, ATP7A, GREB1, CAPRIN2, MT-ATP8, CYLC1, FBXO4, ATP5IF1, VPS37B, MRAP2, MAP2K1, CARD18, DAB2IP, TCF3, CUL7, ITPK1, SETX, TSKS, SPOCK2, MAP3K14, COL2A1, HGS, KCNU1, NDUFA13, TCF7, PLA2G4C, OFD1, CCL24, KISS1R, PSMD2, IFIT1, EXOC8, SLC22A3, CLEC6A, FGFR4, TUBG1, MEN1, SRPK3, KIT, DLG1, IL12A, RNF125, MGARP, WNT7A, DERL2, NECAB2, PHB1, SNRPN, NUGGC, TBXT, OR10J4, OSBPL3, LPAR3, EXOSC2, ATP2B2, NOA1, RPL41, MAN1C1, USP2, GTF2A1, MSMO1, PPM1F, SELL, SLC9A1, KPNB1, SDK2, SYT9, EXOSC8, SMO, ADCY6, PIK3R5, FLT3, ARL1, SLC27A4, WNT10B, GNS, ATP6V0B, CPA3, TMEM232, KAT5, SRGAP1, BTC, PSMB5, STX5, DHX15, ZNF256, ARL2, F8, ACTG1, NPTX2, SFN, LRPAP1, PRKCD, CDK5RAP1, TSPAN1, H2BC15, TNFSF11, ELP3, ALOXE3, IP6K2, SALL1, WNT2, CSNK2B, NSF, DYNLT1, PRKAR1B, GATA5, RIOK3, PAK4, TMEM102, ARHGEF10, F5, SELP, SLF1, RCAN1, DOCK7, MAP2K5, ALKBH8, STEAP4, MAP3K5, USO1, BID, FTL, AK1, GOSR2, FLCN, XRCC5, WARS1, MLST8, ZRANB1, RANBP2, HOPX, NGF, RPS6KB1, PGAM5, RAC1, RPA2, ZC3H12A, NTNG1, STMN1, DDB1, FBN2, FCSK, H3C15, IFT54, F7, MMD, BNIP3, MZT1, GRB10, ASXL2, IFI16, GATA1, PPP3R2, LDLRAD4, HDHD2, GADD45B, PTEN, SLC71A1, HERC2, STAR, TP63, RGS9, MAP3K7, ARFGAP3, ACSM5, NLRP2, ZNF146, WFS1, PAFAH1B1, ATP5MF-PTCD1, PSMA2, TNNC1, EGR1, CACNB2, KRAS, RPA3, EGR3, MIF, ABL2, HDAC1, CNKSR1, CD34, NR4A2, UPF1, CDKN2B, PPP1R26, GPC6, HPN, TEX10, DLK2, USF1, RAB3A, TRIL, MACF1, BCAP31, PDIA3, FFAR4, ABCA5, RIOX1, GDF1, FRZB, SLCO1A2, PRKCI, ACSBG1, LTF, CACNB3, FZD6, MAPK8, SPP1, CAMSAP2, RSL24D1, CASP1, VEGFC, HLA-F, ATF5, TRIM5, NOG, RNF212, EMD, PLPP4, SMAD7, DHX38, TIPIN, EYA2, INS, CRY2, PHKA2, IGFLR1, VAMP2, ATP6AP2, PHB2, BIRC7, PIP5K1A, ERCC1, VPS11, EDN1, CDC73, SPRY4, DLX4, BCL10, HMOX1, PSMA1, TRPM2, TSPO, ITGB3, KMT2B, FGG, CREB3L4, KLF9, PTTG1IP, TBC1D12, SRPK1, MPP7, P2RY4, LAMB3, ANK3, TIMM44, CREB3, TCF7L1, MYD88, DDX42, HES5, PSME3, TCAF2, ATP6V1G2, FABP5, GRB2, NFKB2, CTSB, RPL5, ATP6V1B1, STK39, EPHB2, MRPS21, ICAM1, SULF1, HAVCR2, TNNT3, IPO11, FADS1, PLCB1, CBR4, MASTL, RPS29, FGF23, IMMP2L, PIK3R1, STAG2, KCNJ10, MVK, GTSE1, CTSK, FNTA, GBA3, CACNG4, CRYAB, P2RX4, RNF207, FZD7, POU3F2, EXT1, FNIP2, CTSL, FKBP1A, TIMM10B, NR2F2, PAPSS2, MTERF3, SLC6A3, RPS6KA3, VPS16, SLC17A7, TPSG1, HMGCR, CACNG5, PDGFD, SMU1, DNM2, PRKCA, TRAF1, PSME2, MRPS17, ASPH, RGR, PSMF1, WASF1, FZD5, DNHD1, SBK2, CUL1, ICAM4, BTBD1, TRAF2, CRY1, CLDN15, FSCN2, RPL7, S100A12, CHMP1A, GRIN2A, SPRED2, LCK, DACT1, MPDU1, PSMD1, NCKAP1L, HAO2, PRKCQ, KIF25, WRAP73, BCR, HADH, PPAN, KCNH2, WWC2, PLCG2, CDC26, STAT5A, RPS3, TCIRG1, OR14K1, CBFA2T3, NFKB1, NGFR, RPL18, STK26, PHLDA3, GEMIN5, KLF11, RPS14, PSMA7, IFI30, SOCS5, RXFP1, ARHGEF2, PFKP, ATG2B, PKD2, IL10, HPRT1, PLPP2, ALDH7A1, PRDX5, DEFB114, MKLN1, SMAD3, CD3G, SYVN1, CCNO, SYNJ2, LSM4, C3, DAXX, KIF2A, CAMSAP1, GGT7, MUC6, GLE1, APOE, GRPEL1, ZNF112, KLF10, VAMP8, SLC30A9, PPP1R8, DLG4, PAK1, FBXL22, FOXM1, CLN8, HSD17B10, PSEN1, UVSSA, MRPL23, ESRRA, SERPINB8, WNT3A, FDXACB1, CKB, FMR1, SIRPG, NSMCE2, TRIM33, B3GNT6, PRKDC, TIAM1, APOC2, CHORDC1, IGFBP5, CPLX1, LY6G6F, DAZ2, CDS1, TAOK1, SLIT3, CLIC1, KLKB1, POMGNT1, ATOX1, SPRR1B, CEP78, VTN, ATP6V0E1, CPAP, RAMP2, H2AX, VCP, ERCC4, GABRA2, PSMA5, ARSI, ENPP2, NELL2, POLM, USP10, GPR78, LTK, NFATC4, CPXM1, STAT5B, SORL1, TTLL7, NXT1, ALDH1B1, STAG3, HTR4, EHD3, MYLK2, NDUFAF2, OAS1, IRGM, TM4SF1, GATA6, GABRG3, WFDC1, PRDX1, VASH1, GSTO1, IRS1, IARS2, TOP2A, INSR, GP1BA, EGR2, PARP14, BEND3, GBP1, SPRY1, AVP, IL17A, KCNIP4, GNB2, CASR, COX6A2, PTK2, ARPC5, TXN, ELP1, RNF144A, CTF1, ADRA2A, EIF2S1, UBA2, PCF11, PLA2G1B, RPS20, CKS2, UBA52, SERPINB4, SDCBP, SRC, MEF2C, SCARF1, ACSM6, HECW2, TBX3, SMAD2, SLC38A4, ZDHHC24, MYO1B, FSCN1, TBCC, PREX1, EPHA10, ASTN2, CREB3L3, GRIA1, RPL6, CYBA, MUC7, HFE, EXOSC1, RBPJ, ALDH1A1, SIAH1, TMEM59, SLC34A1, SNW1, ELL2, ALDH1A3, PLA2G6, CETP, XBP1, ZSWIM6, POLD4, NPHP3, PSMA4, NEDD4L, FYB1, COMMD7, PLA2G3, CLEC16A, CIAO1, TRIM38, IL23R, GADD45A, TRAF4, GABRA3, PSEN2, MYBL2, PSME4, NEFL, NMRAL1, RAB11A, CEBPB, POLK, TRAF6, ELL3, PRKCZ, SLC7A10, JAG2, BMP2K, MYOZ2, F2R, TRPM1, ATP1A1, CEP295, CTU1, POPDC1, GSTT2, WAS, SPDYA, RGCC, CBS, HSPA4L, IL10RA, CAMK2B, CCDC88A, CBFA2T2, CORO1A, CCL8, TRIM71, FGFR2, NONO, SLC30A4, NDE1, LPAR1, GLI2, PPARGC1A, PDCD6IP, GPR176, TIRAP, SLC4A4, HES6, FAM89B, PRKCG, FGF10, SCN1B, RNF26, EIF4G2, RBBP7, OR51E2, KLF12, ERBIN, JAK2, VAMP5, PDGFA, HSD11B1, IGF2, IPO7, MYL12A, USP29, PARP9, RCL1, ACADL, FNIP1, SNX9, POM121C, PAQR5, FLNB, CDKL3, AKT1, CDK5RAP3, FZD9, CDH12, NKX2-6, NKX2-5, MAVS, TRIM21, SREBF2, ACKR3, C9, LETM1, TCL1A, HHEX, RMI2, GNB3, BTK, PLCB4, NR1D2, SLC25A10, L2HGDH, PLK2, RALY, GAK, DZIP1, RARS1, HDAC8, PRKD1, TSLP, TRIAP1, PIK3C2A, CACTIN, POM121, YBX1, CACNG2, SDC1, CALCR, AKR1B1, NMT1, PICALM, MC1R, ST18, CEPT1, PLB1, ETS1, AAAS, ZPR1, CDC23, AP2M1, RHOA, ESR2, CDCA8, VNN1, LATS2, SCN2B, SPHK1, SPRR2D, MATN3, RAE1, FGF2, RRP8, IL6, ZNF219, GNB1, COL4A2, MFF, HYCC2, EME1, TNKS2, RAB10, ERCC8, HLA-G, SPARC, SLC2A2, PPM1D, UCHL5, IGF1, OLA1, SYT1, MCL1, PECR, PLA2G4A, WNK1

Column: DataSheet_1.xlsx-Supplementary_file_1-Unnamed_49
Caption: R-packages limma (28) and clusterProfiler (29) respectively. The gene set libraries for GSEA ( **Supplementary File 1**)  Gene set library for GSEA  Click here for additional data file
Genes (933): DPH6, SYT8, DERL3, IPO8, SELE, SAMM50, PARD3, CDC7, MAP9, DDB1, APOE, PLEK, ADCYAP1, INPP5K, SLC26A3, CYP46A1, CHMP2B, CISH, VCP, ATP5MF, CAMK2A, PSMA4, SDR16C5, TRAPPC1, IRS4, PSMB6, GALM, CTSB, ATG3, ERLIN2, PGM1, PKD2, PRKD1, EHMT2, ACSM3, TIMM21, MYOF, GADD45B, STX3, PLCB1, MCCC2, ARID2, SLC6A3, ERCC3, BRSK2, PRSS41, GDF5, CSNK1G2, WFDC1, RBM3, SCHIP1, TTBK2, IL1B, KIF22, BNIP3L, MYBL2, STMN2, RGL2, CRHBP, LIPG, REST, ADGRB1, EARS2, CUL3, FGF9, FZD5, MICAL2, MAF, CUBN, PROX1, GJB1, RFFL, EPRS1, TRIOBP, PTK2B, CDH18, CSF1R, RPAIN, FLRT1, RARG, RPL5, PHB1, MUSK, SNX18, CEL, ANXA4, CCL25, OSBPL2, KAT8, ITPR1, DAB2IP, UBC, CALHM1, ATRAID, CFAP263, CYP27B1, COL2A1, ABL2, TCF7, IFT57, RBPJ, LAMA2, SYNJ2BP, EHD2, ANXA11, NBR1, EXT2, VPS37A, SCP2, ANG, MBD1, LEMD3, UPF1, MGST1, MAP3K6, FTCD, EDA2R, C5AR1, TNNC2, GSTK1, GOLPH3, AKT1, ZNF16, ALDH3A2, PIP4K2C, LYPLA2, POLR2D, ACAD11, ZNHIT6, FZD9, ENPP6, CENPE, PPARG, HLA-DPB1, GFI1, TRIM33, RAB5A, CCKBR, ALKBH5, BIN1, PLSCR1, GABARAPL2, RAB11FIP4, MYOM1, HPS4, SLC38A1, POU3F2, MINK1, STK24, BIRC5, GRIA1, GAK, NET1, FZD4, PRKACA, BORA, PSEN2, PAF1, CMPK2, SNCA, NT5C3B, TAF6, ZMAT1, AK4, SOD1, CYP2J2, CBL, SAMHD1, MBOAT2, SCCPDH, IL12RB1, NIT2, ACADVL, ATG16L2, PRKCG, RAE1, SLC7A11, PAK3, IRAK4, DOC2B, LEO1, NHERF1, NRP1, TNNC1, HSPA8, TFDP2, CRK, SAA1, RNF144A, FUCA1, APBB1, DLC1, NUP107, NMUR2, ADAMTS9, MAPK3, EZR, ARRDC1, KLF4, DPYSL3, TRIM32, CNOT6L, CAV3, GSPT2, UBE2D1, CFD, CARD11, CFTR, P2RY1, ANPEP, PGLYRP4, TXNL4A, CHI3L1, CLIP3, PTGIS, CREB1, VPS37D, CTNNB1, TBC1D8B, WFS1, CAPN6, PRR16, CFB, GTF2H1, FGF2, MUC20, VTI1A, ACSM5, KIT, MRPS14, SPRY3, HDAC6, EXOSC2, PPP1R1B, ITSN1, CHTF18, PGM2, FDPS, CASQ1, CLOCK, PRKACB, CFP, GALNT9, NDUFV1, E2F7, UBB, FIS1, ANGPT4, PLA2G4D, INS, GSTM2, RAB11FIP5, CTF1, BTBD1, PPP2R2D, PRKCB, FNTA, CDCA8, LIPF, RGCC, GCLC, CSNK1E, PNLIP, TNK1, WNK3, RALY, SBF1, TOB1, PWP1, NOG, HTRA4, GPR143, SLCO6A1, GABRA1, NEGR1, PSRC1, PROK2, ALDH2, SMAD7, TFIP11, WNT3A, GDF2, TNF, APAF1, STMN1, GPR3, CDC42EP2, F2RL1, JAG1, GUCY1B1, XRCC2, SEMA3E, FGFR3, PPP1R11, STUB1, BAG6, CELA2A, FFAR4, CACNG5, MICU3, SCN1B, PSMD2, RAD17, SOCS5, CDKN2C, LRRC4C, ERRFI1, NEK7, ATF6, PIK3R1, FFAR2, CEP76, TM7SF2, GNB1, ADIPOQ, IKBKE, PHPT1, PRKAR1B, GTF2A2, PTDSS2, ITPK1, WWTR1, CXCR2, DECR2, PARP16, CDC42, INSR, PSMD7, SMAD4, SPDYA, CNTLN, WDR46, SIRT2, KMT2A, LDLRAP1, SNUPN, TAB2, TAB1, EGR1, MYOZ3, GPRC5B, FAM111A, GABRG1, CD38, CTAGE6, CDKL5, TRAF5, LTA4H, STMN3, RPL41, ACTG1, FZD6, GSTP1, DLG2, AKT2, NOS3, CLDN5, BIRC3, F11R, HES5, RPL31, ST18, NOX4, IBTK, SULT6B1, AKR1A1, KRAS, MGAT2, SELP, RPS20, LPL, SLC27A3, DVL1, MYCBPAP, VPS26B, KCNK12, TRAF3, OASL, ZNF12, NFKB1, MZT1, H2BC15, CD274, GADD45A, H2BC1, F2, PRKCI, CRB2, FAM89B, CYBA, ELP4, NDC80, COMMD1, VASP, PPDPF, LRRC55, EIF2S3, ZFP91, FGG, RANGAP1, FKTN, TPR, SIPA1L3, ZNF304, TBC1D16, DST, B3GNT5, SRPRA, POU5F1, SULT2B1, ZNRF1, FGFR1, SGCG, POLD4, CD34, CREBBP, FCRL3, XRCC4, NCMAP, SDC2, HOXD3, UQCRB, G0S2, SLC26A1, WDR5B, RAB14, SYT1, DRD1, MRRF, TMEM216, PAK2, FGFBP1, QTRT1, INSRR, CACNB2, FN1, DMPK, MUC5B, ELK4, PACS2, AP1S3, SPTBN1, RPL36, CREB5, TRPC4, POM121, ROS1, PHC1, MAPK1, TIGIT, IFT22, PRKCA, PSMA1, ABLIM3, NR2E3, UTP14C, TRIAP1, POFUT3, WNT7A, LRRC4B, ARHGEF2, RGS12, GPLD1, HNRNPA1, CALML4, PSMA5, GRK6, RAB3A, RNF213, PLA2G15, TRAPPC6B, SFTPA1, RAB6A, DSCAML1, TINF2, DCN, STAT3, RNPS1, PLK5, SERPINF2, USE1, SET, SLC11A1, ZER1, PSMA6, GRIN2A, PLB1, XDH, ATF4, ABL1, BPIFA1, TBX18, CAMSAP1, TIAM1, TMEM141, LPAR1, IER5, MAP2K2, LRRC46, TPX2, RNF115, SLC25A29, INO80, PKM, CD36, SPP1, ADPGK, SOX9, MIER2, GADD45G, ATG2A, S100A12, SPRR2D, MEF2C, PLA2G4B, ITCH, ZC3H12A, SKIC2, GEMIN6, SLC18A2, E2F2, CPNE3, PRPF3, ART3, BRDT, DLG1, CHST4, PRKCD, TOPORS, TMED9, ABCD1, MRPS27, CD40LG, NUP155, ARHGAP9, MT1X, PLPP2, OR10C1, POM121C, CARTPT, DPP10, RAD23A, MYLK2, CSE1L, FBXL5, CTSK, SPARC, CAPRIN2, SMAD6, SRPK2, TTK, CDC42EP1, CLDN16, FZD3, GPM6A, FBXL7, NEUROD1, CHEK2, SORL1, IFNGR1, ANP32B, ENPP1, PIK3CD, CTBP2, MAP2K1, NTRK2, NR1H3, EIF4EBP1, ADRA2C, HIF1A, GAS6, ATP6V1G3, USP51, CCL7, ANO1, EPB41L3, SETX, DNMBP, CAMKK2, IVL, IL18, WHR1, CNOT12, RPS23, MAP3K11, CEP131, NPHP4, TRIM40, ABCD3, SYNJ1, OR6A2, ATP6V1B1, TIMM17B, IPO7, IGF1R, CLDN14, HIF1AN, MTO1, BTRC, AMER2, SNF8, BIRC7, HAO1, EME2, DAXX, PIDD1, SPRTN, HACD3, DDOST, NPHS2, TCEA1, MORC3, AVP, C2, ATP4A, IRS2, CYP2C18, LDLR, GSDMD, GNG5, IGF1, GNB2, WLS, SERPINB5, SLC6A1, SPI1, IL33, GGT7, TUBB4A, MAT2B, HLA-DRB4, RANBP9, PLA2G4E, CREB3L3, FGFR4, NLRP1, RCAN2, LTF, CKAP4, BET1L, ABCA2, GRB2, PDIA6, FCHSD1, COG7, PLA2G5, NPM2, PHKA2, TRIM6, GAB1, ADRA2A, CDC6, THUMPD3, LRRC8E, NEDD4, FA2H, IGFBP5, CARNS1, PRDX2, GNMT, FGFR2, LHCGR, PSME4, MYO18A, BMP8B, ARHGAP4, ZDHHC6, FASLG, RIGI, IFI27L1, IL21, TADA3, ATP6V1B2, JAK2, SST, ENPP7, RFC4, MYDGF, SCGN, TSPAN6, GAL, CXCL6, RHOB, PLCB2, TGM3, TTC21A, ZSWIM4, GATA4, SSH1, NTRK3, ARSJ, TBC1D17, EDN2, PIEZO2, AGER, SLC38A3, ICAM5, GMNN, SF3B2, DAZ1, VAMP2, XRCC1, EHD1, EXOSC1, PSMD6, LRRFIP1, RILP, JUN, CSTF3, ADGRG3, IP6K1, THBS4, MAGOH, SLC30A1, PHKB, HEY2, ADAM17, GATA3, PSMA2, RPL27A, GPM6B, GRID2, PHB2, GBP2, HMOX2, LMTK3, TMSB4X, ABCA8, SELPLG, IRS1, CPTP, LY6G6D, CAMSAP3, FGB, PIK3CB, COX7C, BCR, SPHK1, GDF6, KIF23, PLPP3, RBMX, DUSP23, N4BP1, CTSH, ITGB4, PSEN1, RBPMS, F9, SASH1, ERCC4, NOX5, DCUN1D3, EIF2B3, MT-ND3, RPS27A, BRINP2, PPP3R1, CSNK2B, WWC3, TP53BP1, NR1D2, WDR48, MAVS, WASL, SPRED1, LGALS3, MTERF3, PKHD1, DACT1, TYSND1, SLC19A1, PBX4, GATA6, HCLS1, HDAC2, RPS28, FANK1, NUP42, THOC5, KCNMA1, RECQL4, NDUFAF5, HEMK2, FAM110C, CCL3, FLT3LG, HNRNPH1, KAT7, SMAD3, NR2F2, HSD17B1, FXN, AMACR, GRIN2B, GOLGA4, GABRG2, PRNP, CACNG3, RHOC, LARP1, PSME2, RBMX2, NEFM, ELL3, PRKD2, CRISP2, CCNB2, NUBP1, NR4A3, ALKBH7, CAV1, C5AR2, LGALS9, PPP1CC, ABCD2, PTGS1, SERPINB9, NMI, XRCC3, MYLK, TCAF1, SLC25A13, ACER2, RBM26, KIF3A, SYMPK, H3C1, H1-0, MRPS22, EXOSC4, ALOX5AP, SOX4, MFN2, SERPINB7, FURIN, MCHR1, CYP1B1, PSMA3, MT-ND4, COP1, ADAP1, CTSG, SLIT3, ARL2, DDX59, COL4A3, DPH3, METTL3, COX7A2, MCL1, PRKG1, MSR1, PYGO1, MAGEC2, AAAS, PNPLA3, ASXL1, PPAN, ATP7A, PTK2, ATAD1, DGKQ, NEDD4L, TMEM8B, CDC26, CHUK, INPP5D, PRKCZ, SLC27A4, TUBB2A, IRF1, PUM1, GPC5, VCX, SLF2, MUC7, NMUR1, DHX36, SPRR2E, HMGCL, POLR2K, PRELP, TOX, PSME3, PLCG1, POLR1A, RANBP3, ACAA1, AKR1C2, ALDH1A3, SLC17A9, GBA2, MRPS5, IDH2, EFCAB7, RHOBTB1, ELP2, WNT10A, PLCG2, GRWD1, CCSAP, TAF9, FZD8, POLI, PAX3, KREMEN1, NUP153, VASH2, USP13, PSME1, APOBEC3A, POLH, GABRB2, PRF1, PPT1, ACTR3, FGF10, NDUFA3, CCND1, IPO9, TSLP, PRKAR1A, KCNJ6, CD1D, GDNF, ARHGDIA, MYD88, POLM, C3, F8, KCNJ8, PCDHB16

Column: DataSheet_1.xlsx-Supplementary_file_1-Unnamed_50
Caption: R-packages limma (28) and clusterProfiler (29) respectively. The gene set libraries for GSEA ( **Supplementary File 1**)  Gene set library for GSEA  Click here for additional data file
Genes (907): STUB1, APOOL, HLA-DRB1, EZR, ERLIN1, CARD11, KCNJ12, GPLD1, ESRRB, HLA-DRB3, MIER1, SYNJ2BP, IL10RB, STAR, TAB3, FHL1, RDX, BATF3, LDB1, GDF3, PLCG1, SLC22A1, CEP131, SCARF1, PLK4, SORBS1, PRKACA, BTRC, MKKS, MED24, ATP6V1B2, TAF4B, KIF18B, RNPS1, WNT3A, NRCAM, RBM4, CASP3, CBFA2T2, SMAD6, ERCC2, TNFRSF21, GCC2, ESR1, GLI3, MYLK, CCL8, FMR1, HMGB2, ITGB1, ACAA1, PSME3, VASN, CLN6, IGFBP5, EGLN2, PDHA2, NUP62, PPARD, THOC2, SLC26A3, MUC21, FXN, PLA2G4E, ATF7, HHLA2, H2BC11, PSMA6, STAT3, MAPK3, ATP2A2, TEX10, GNB2, CYB5R1, PRKCD, XPA, CTBP1, SPI1, EPHA10, RAB5B, ICMT, FASLG, CUX2, PRDX3, DHRS11, PRKCI, NSG2, AIF1, PIK3CA, CLASP2, CHUK, SIX1, STOX1, BLM, OCLN, TBL1X, PTTG1IP, FZD2, DSCC1, TIGAR, SCARF2, EXOSC3, CNOT6L, MOAP1, GNB1, VCAN, EHD2, BRD8, IMMP1L, DCAF4, RNF26, CMKLR1, SF1, JAK2, PGA4, ATG2B, KCNMB2, CDH18, AKT1, TBK1, CRY1, PTK6, POM121C, CREB3L1, SCN3A, ARHGDIA, SOD2, PIP5K1C, LRRC8B, DAB2IP, LSM1, RIC1, RPS21, TOP3A, RRP9, TRIP12, NCOA3, TP53BP1, APOBEC3C, GABRA6, EPRS1, SLC25A14, CSNK1D, ACAA2, EDA2R, SESN1, SSX2IP, VPS37C, BAG5, ANO9, MRGBP, PSMA5, MYOM2, INPP4B, HTRA4, SLF2, SERPING1, SGCD, EIF4EBP1, NEK6, SPRY2, PDGFB, HEY1, GADD45A, CUL4B, PPM1F, NDST3, SLC6A2, NSMCE2, HADH, LHB, PLA2G4F, JADE1, IFT54, TTC29, GNB3, BNIP3L, ORM1, CARD14, RPL27A, SESN2, RASGRP2, CD96, PTDSS1, ARRB1, IGFLR1, CD14, ENO3, INO80, SFTPA2, ZNF254, CCL5, MMS19, ATP5F1D, PAN2, SULT2A1, CAPN2, IL36RN, POLB, SRPK3, P2RX7, SELP, CCL21, PDGFC, DNM1L, MMP11, HTRA3, CXCL1, CIT, ABCA3, FGFR2, INHBC, CXXC1, KLF11, HNRNPH2, FADS1, CRIPTO, SLC25A5, FZD3, ZNF263, ASH2L, EXOSC7, MT-ATP6, NUP188, CLPX, VEGFD, CACNB3, BEX3, DACT1, ROBO1, YTHDF3, DDAH1, NTF3, MTCL2, APOC3, YTHDF1, ERCC4, ATP5F1C, EIF6, AK3, IL36R, CDH19, EIF2S1, INS, PSEN2, ECI1, B3GNT4, PPBP, GABRB1, XIAP, NECTIN1, CRYZ, SIPA1, CAV1, SEC23IP, NR1H3, DYNLT1, SCARB1, NDUFAF6, MAD1L1, CUL1, OR2A4, PPARA, RNF139, AMIGO3, MIA2, RPL18, BCAN, CCL15, NKX2-5, BBS4, TNNT2, PHKA1, FHIP1B, TXNIP, GCSH, ABO, SH2D4A, SUPV3L1, POLR1B, PTK2B, COG8, PKD1, PSMB3, DLG3, VPS35, FIGNL2, PMEPA1, NFKB1, PPP2CA, TBC1D1, FGF2, ABCA9, CDH10, OR7C2, FANCC, CORO1B, FGFR3, RPS19, RHOB, RIPK1, ARHGEF3, PSMD2, RPL3, HSPG2, NFATC3, RRP1B, COL3A1, RPL34, RPS23, IL21, PIP5K1B, TM7SF3, CSNK2A2, TRPC3, NUMA1, PROCR, RAB3B, DPYSL5, INCA1, RECQL5, KMT2E, ATP6V1A, SLC8A1, GOLGA2, PTHLH, CPB2, NR1D1, HTRA2, RAB14, VCP, HACD3, IFNB1, ADRA2C, IPO4, KRT13, LRRTM3, CFAP91, FEM1A, PDIA4, STMN3, GATA5, PAQR6, TJP1, CDKN2D, MT-ATP8, CDK5RAP2, PLK1, CERT1, RAC1, IZUMO1R, WASF2, OR4N5, PRKCQ, PTGS2, ATP6AP1, APELA, MLXIPL, PAWR, GSTT1, TERF1, STMN4, NOP53, SERPINB2, KLRK1, DERL1, AKR1C4, GLE1, GEMIN7, TDP1, NKX3-1, ACER3, SNX10, CTNNB1, MET, PORCN, TSLIG3B, GDF5, CBL, ISG15, MYBL2, HLA-F, STAT5A, BBS2, BTBD3, HOXB9, POLH, KCNQ1, CTTN, GSDMC, CERS3, STK16, TMEM119, SLC38A2, PSMD8, PSMA1, CLDN19, GATA4, PRKD1, KREMEN1, ABCD2, CBR1, GCLM, GPM6B, VPS37B, NPLOC4, SKIC3, INSR, DSTYK, SEC22B, ACER1, PLAUR, B3GNT9, PLA2G4A, FDXR, PTGIS, HNMT, UNK, ZNF19, DLX4, FZD6, GRB2, PIN1, ZNF24, LIN7B, TENT4A, PELI3, PLCB3, KCNJ10, IPO5, DYNLL1, HAUS3, CDH13, OVOL2, ATP6V0B, RANBP2, THADA, NME1, SPRR2E, ZDHHC7, COP1, TSPAN17, VEGFA, FERMT2, CAPNS1, NFE2L2, CDC42, GNB5, PLN, POLL, KPNB1, UBB, NGF, NR0B1, MAP2K4, SLC25A21, PCDHB15, BECN1, ATP10D, BIRC6, IL4I1, TRAPPC6B, ZRANB1, ARFGAP2, COX7B, MMP23B, PIK3R1, VPS39, SOX18, ARAP3, LEMD3, RHOA, CREBBP, SIX4, GABARAP, DLG1, CREB5, MAP3K12, RAB11FIP4, VWC2, PSME4, PLCB4, SORL1, PBX3, JUND, TSLP, GAL, PTPN18, FZD7, ATP6V1C1, ITCH, BCL10, CARD8, H2AC8, RAC2, RPL39L, TRIO, POLR2L, ERCC6, FPR3, P4HA1, HSPA8, PDE1C, ZCCHC18, EIF2B5, CTAGE4, LAMTOR1, CHRD, USP47, NR4A2, GADD45G, LTA4H, UBE2J1, KLF4, HSBP1, SAA1, DECR1, OCSTAMP, WNT10B, PROK2, GRIN2A, WDR55, CCL26, STAT5B, SETD7, ABL1, IDH1, SCPEP1, LTBP4, TSPAN5, PLA2G4C, TBC1D3B, PRKCG, TCF7L2, CDK5R1, PGR, A2M, LRRC3C, MAN2A1, GATA1, HSP90AA1, CCL2, SIRT2, PLPP6, HCFC1, CHCHD4, CPLX3, PDE9A, YKT6, CACNB4, PPARG, HDAC4, SLCO2B1, TLR2, GPX1, RPS25, PLCE1, CCNB1, IGF2, MGST2, NMUR1, MDM4, FAT4, GRAP, GRWD1, GUCY1B1, FOXO3, SLC36A1, U2AF2, SOX9, CCR1, PWP2, LFNG, LATS1, ELOA2, GADD45B, OPN1MW3, ATP13A5, MAK16, TMSB4X, ALDH7A1, PAFAH1B1, MYO1A, IPO11, EPHX2, PSMA2, SBNO2, NOS1, BTK, VAMP3, PNPLA3, PXN, SOCS6, FOXM1, DRD2, PSME1, TRIB3, SYT7, RIPK2, EPS8, ATG5, HCLS1, C3, PTK2, POLK, IP6K3, CIMAP3, RNF111, CTRB2, ATP6V0A4, ARSG, MYOM1, ADAM10, HCK, TNFRSF1A, WAC, RHEB, PSMA7, ANAPC5, AMER1, VNN1, GJA1, NOS2, PLPP1, PRNP, ZNF253, KCNMB1, USP9X, BMP15, GBF1, LIPE, KIT, ALOX15B, TTBK2, PLCB2, JTB, NFKB2, DHRS4, RGCC, IPO8, GBP5, RBMX, IL12B, VAMP2, ANP32B, LDLR, IGF1, HKDC1, SACK1D, WNT4, NET1, MSMO1, MAT2A, PAK3, TNFSF12, AZU1, DDX4, DDX56, BACE2, VPS37D, RYR2, STX4, ST3GAL4, LPL, CREB3L2, RAMP1, CD3E, ARHGEF18, F2RL1, YES1, UBE2V1, CEP57L1, PNPT1, CD34, ADAMTS9, PHB2, NOTCH1, TAOK2, SF3B2, LALBA, TLR9, MAP2K2, ADRA2B, MYOF, RAB6A, CDK5RAP3, JUN, CREB1, IRS2, HERC1, MTRF1L, MACF1, JUNB, FGFR1, CDH11, KLHL11, CAMK2B, CYP2D6, AIMP1, CARD16, CD40LG, HLA-DMB, MRPS15, PADI2, PRKACB, NPEPPS, DXO, GLRX5, MAP3K8, BAG6, PLA1A, RPTOR, CDC50B, MAPK1, HOGA1, CASQ2, RFC5, ANO1, NTNG2, EDF1, OR4E1, GALK2, BIRC2, SMAD7, MT-ND1, PPP3R2, WDR41, HMOX1, CCT8, ARRDC3, FGFR4, PTEN, INSRR, C5, TFB2M, TRIM21, NGFR, MRPL32, RPL8, HHIP, DAPK3, CHPF2, CDCA5, EHD1, RPA3, TRAF5, HIP1, METAP2, GNG5, RXFP2, ANKH, KLHL40, ATF4, SLC22A2, MDM2, ZNF540, CDC42EP1, H2BC12, KCNJ1, PTGFR, LLGL1, NOS3, CSF1R, NMI, SLC30A2, RHOQ, SH2D1B, GDNF, NDUFA2, TACSTD2, EMP3, SEMA7A, NUP37, VTN, NR1D2, FOS, RILPL2, AP2B1, GHRHR, OR5T1, CSNK1E, B4GALT7, PSME2, MRPL48, RNF216, PLCG2, GPR143, CETP, PRKCA, MAP2K1, SLF1, MEFV, WDR91, PRKG2, CCL19, PPARGC1A, PARP10, HAND2, BTC, EIF4G3, ITGB5, MT-ND4, SLC8B1, CCNE1, GFAP, SLC11A1, LIF, MAP2K5, SLC38A6, PLPP2, OAS2, SETX, IL23R, CDC6, UPK3B, MC1R, CHMP3, NXT2, RSF1, NTRK2, CST3, MSX1, HDHD5, DDOST, SFN, HLA-E, MICU2, MYOZ1, MTOR, VAT1, VNN2, EXOSC1, VAMP8, INTS6, CLASP1, MASTL, EMILIN1, FZD5, RAB15, SURF4, TMED9, IL33, HES1, DUSP6, PTH, EIF3D, FCGR2B, WRN, CTSB, PARD3, SACK1G, F2, CPNE1, FBLL1, BRSK1, MLLT11, CNMD, TPR, TSR3, RHOBTB3, PGLYRP3, ERFE, DACT2, GPAT2, DDX5, TRAF6, GMFG, FPGS, INPP5A, CDH23, CACNG4, RIMS2, ZC3H12A, PSMA3, MBP, TP73, STK25, TMCO1, CORO1C, SERPINB6, ABCC5, FZD1, BARD1, RIT2, MT3, ACOXL, PLA2G4B, ELOF1, ADORA3, LIPC, CA9, SELE, FARS2, DUSP3, SLC25A13, NEUROD1, JKAMP, PYCARD, FBXO7, RPS27A, PSMD3, NCSTN, SIRT1, ELANE, FASN, PRKCB, CFAP54
